Paper: PMC6436182
Source: Rummagene, which extracts columns of genes from supplementary tables. Genes are given as human symbols even where the study used another organism, and not in the table's order.

Column: fendo-10-00160.nxml--Antibody
Genes (12): CD209 CD4 CD68 CD83 CD8A HLA-G IGFBP1 KRT7 MME PECAM1 PTPRC SMN1
